Paper: PMC5940402
Source: Rummagene, which extracts columns of genes from supplementary tables. Genes are given as human symbols even where the study used another organism, and not in the table's order.

Column: oncotarget-09-21122-s004.xlsx-Table_4-Unnamed_2
Caption: sample and to avoid bias generated by the extraction step, cfDNA was extracted from **4**
Genes (20): PTEN ATM HRAS KRAS CTNNB1 ERBB2 ERBB4 NRAS TP53 FGFR1 SMAD4 FGFR3 CDKN2A EGFR NOTCH1 BRAF DNMT3A APC PIK3CA FLT3
